Paper: PMC7298197
Gene lists read by software from the paper's tables and supplementary files (Rummagene). Names were converted to human gene symbols, whatever the organism studied; row order is not kept.

Column: fphar-11-00859.nxml--Unnamed_0
Caption: in serum were detected using a cytokine array containing 23 cytokines (Figure 4A and **Table 1**)  Cytokine array results of sera from AP mice with indicated treatments (Mean ± SD, pg/ml)G-CSFEotaxinGM-CSFIFNγIL-1aIL-1bIL-2IL-3IL-4IL-5IL-6IL-9IL-10IL-12 (p40)IL-12 (p70)IL-13IL-17KCMCP-1MIP-1aMIP-1bRANTESTNFα
Genes (12): IL4, IL17A, IL10, IL6, CALCA, IL2, CCL5, IL3, CCL2, IL13, IL9, IL5
